Paper: PMC9522616
Gene lists read by software from the paper's tables and supplementary files (Rummagene). Names were converted to human gene symbols, whatever the organism studied; row order is not kept.

Column: Table_4.xlsx-GSVA_Gene_Sets-geneSymbol
Caption: used for the analysis of COVID-19 patient datasets (36) and can be found in **Supplementary Table 4**  Click here for additional data file
Genes (811): ACLY, ACSL1, ADAM19, ADAP2, ADAR, ADD3, ADGRE2, ADM, AFF2, AFF3, AGT, AIM2, AK3, AKAP10, ALOX12, ALOX5, ALOX5AP, ALPL, AMPD3, ANXA1, ANXA3, ANXA4, APOBEC3A, APOBEC3B, APOBEC3G, APOL2, APOL3, APOL6, ARID3A, ARLN, ARSL, ASAP1, ASPM, ATF3, ATF5, ATM, ATP13A1, AURKA, AURKB, AZU1, B4GALT5, B4GAT1, BAG1, BAK1, BARD1, BAZ1A, BCL11A, BCL2A1, BCL7B, BGN, BHLHE41, BHMT, BIRC3, BLNK, BLVRA, BLZF1, BRCA1, BRCA2, BRI3, BST1, BST2, BUB1, BUB1B, C1QA, C1QB, C1QC, C1R, C1RL, C1S, C1orf162, C2, C3, C3AR1, C4A, C4B, C4B_2, C5, C6, C7, C8A, C9, CACNA1A, CAD, CALD1, CAMK2A, CAMP, CAPN2, CAPZA1, CARD16, CASP1, CASP10, CASP4, CASP5, CAST, CBR1, CCL13, CCL15, CCL2, CCL20, CCL22, CCL23, CCL3L1, CCL4, CCL7, CCL8, CCNA1, CCNB1, CCNB2, CCND2, CCNE1, CCR1, CCR3, CCR5, CCRL2, CD14, CD163, CD164, CD177, CD226, CD247, CD28, CD2AP, CD300C, CD33, CD37, CD38, CD3D, CD3E, CD3G, CD4, CD40LG, CD44, CD5, CD53, CD55, CD58, CD59, CD63, CD68, CD69, CD72, CD82, CD83, CD86, CD8A, CD8B, CDC20, CDC42EP1, CDK17, CDK4, CDKN1A, CDKN2D, CDKN3, CEACAM1, CEACAM6, CEACAM8, CENPA, CENPE, CENPM, CEP55, CFB, CFD, CFH, CFHR5, CFL1, CFLAR, CFP, CH25H, CHI3L2, CHKA, CISH, CKAP4, CKB, CLC, CLEC10A, CLEC12A, CLEC2B, CLEC4D, CLEC4E, CLEC9A, CNTN6, CNTRL, COL3A1, COX17, CPT1B, CR1, CR2, CREM, CSF1R, CSF2, CSF2RB, CST7, CTNND2, CTSG, CTSL, CTSS, CXCL1, CXCL10, CXCL11, CXCL2, CXCL3, CXCL8, CXCL9, CXCR2, CYBB, CYP19A1, CYP27B1, CYP2J2, CYSTM1, DAB2, DBI, DDX60, DDX60L, DEFA1, DEFA4, DEFB1, DHFR, DLL1, DMXL1, DNMT1, DRAP1, DSC2, DUSP4, DUSP5, DUSP7, DYNLT1, DYSF, E2F1, E2F3, EBI3, ECE1, EDN1, EGR1, EGR2, EIF2AK2, EIF2B1, EIF4ENIF1, ELANE, ELF1, ELF4, EMB, ENPP2, EOMES, EPB41, EPSTI1, EREG, ETAA1, ETS1, ETV4, ETV6, F3, F8, FABP1, FABP5, FAF1, FAS, FASLG, FBLN1, FBXL2, FBXW2, FCER1G, FCER2, FCGR1A, FCGR2A, FCGR3B, FCMR, FDPS, FEN1, FFAR2, FGF1, FGR, FKBP1A, FKBP5, FLII, FLNA, FLOT1, FMR1, FOXO1, FOXP3, FPR2, FTL, FUT4, FUT7, FYB1, G0S2, G6PC2, GADD45B, GAPDH, GATA3, GBP1, GBP2, GBP4, GBP5, GCA, GCH1, GCNT1, GIMAP4, GINS2, GJB2, GLB1, GLRX, GLS, GMIP, GMPR, GNG5, GP1BA, GPI, GPR161, GRAP2, GRHPR, GRINA, GRK3, GRN, GSTK1, GSTM5, GUK1, GYG1, GZMB, GZMH, GZMM, H2AC18, H2AC6, H2AX, H2AZ1, H2BC21, H2BC5, HBG2, HCAR3, HERC5, HERC6, HHEX, HIF1A, HK2, HKDC1, HLA-DOA, HLA-DRB5, HLA-F, HMGB2, HMMR, HOMER2, HP, HPRT1, HS6ST1, HSP90AA1, HSPA1A, HSPA1L, ICAM1, IDO1, IFI16, IFI27, IFI30, IFI35, IFI44, IFI44L, IFI6, IFIH1, IFIT1, IFIT2, IFIT3, IFIT5, IFITM1, IFITM2, IFITM3, IFNG, IFRD1, IGH, IGHMBP2, IGIP, IGK, IGL, IGLL1, IK, IKBKB, IKBKE, IKBKG, IKZF2, IL15, IL15RA, IL16, IL17A, IL17F, IL18, IL18BP, IL18R1, IL18RAP, IL1A, IL1B, IL1RN, IL23R, IL2RB, IL2RG, IL6, IL7, IMPDH2, INHBA, INPP5D, INPPL1, INSIG1, IRF1, IRF2, IRF4, IRF7, IRF8, IRF9, ISG15, ISG20, ITGA6, ITGAL, ITGAM, ITGAX, ITIH2, JAK2, JAKMIP1, JCHAIN, JUN, JUP, KCNA3, KCNJ15, KCNMB1, KCNN4, KDELR2, KIF20B, KITLG, KLF1, KLF2, KLF4, KLF6, KLRB1, KLRF1, KMO, KPNB1, KRT8, LAG3, LAMP3, LANCL1, LAP3, LBR, LCN2, LDHA, LDHAL6A, LDHAL6B, LDHB, LEF1, LEPR, LGALS2, LGALS3BP, LGALS9, LGMN, LILRA1, LILRA4, LILRA5, LILRA6, LILRB2, LILRB3, LIMK2, LMNB1, LMO2, LPXN, LRG1, LTA, LTB4R, LTF, LY6E, LY75, LY96, LYN, MAP2K5, MAP3K4, MAP3K8, MAPK14, MARCKS, MAX, MBNL1, MCEMP1, MCL1, MCM10, MCM2, MCM3, MCM6, MED1, MEF2A, METTL9, MFHAS1, MGLL, MKI67, MMP16, MMP19, MMP25, MMP9, MN1, MNDA, MOB1A, MPO, MRC1, MRPS15, MS4A7, MSC, MSH6, MSR1, MSRB1, MT2A, MTF1, MTHFD2, MTPN, MX1, MX2, MYBL2, MYD88, MYDGF, MYL12A, MZB1, NAMPT, NAPSA, NBN, NCAM1, NCAPG, NCF1, NCOA2, NCOR2, NCR1, NCR3, NDC80, NEBL, NEK4, NELL2, NET1, NFE2, NFE2L3, NFIL3, NFKB1, NFKB2, NFKBIA, NFKBIZ, NIN, NKTR, NKX3-2, NLRP1, NME1, NMI, NOTCH1, NR3C1, NR4A3, NT5C3A, NTNG2, NUB1, NUCB1, NUPR1, OAS1, OAS2, OAS3, OASL, OLFM4, OSBPL1A, OSCAR, OSM, P2RX5, P2RY13, PAICS, PALM2AKAP2, PARP14, PARP9, PATJ, PAX5, PAX8, PCDH9, PCNA, PDE4B, PDE4DIP, PDGFB, PDGFRL, PDPN, PFKFB2, PFKFB3, PFKFB4, PFKP, PGD, PGGT1B, PHF11, PIAS4, PIK3AP1, PIM1, PIM2, PKD2, PKM, PLA2G4C, PLAC8, PLAUR, PLBD1, PLEK, PLP2, PLSCR1, PMAIP1, PML, PMS2, POLR2B, PPP2R2A, PRDM1, PRDX3, PRF1, PRKAG1, PRKCQ, PRKRA, PRKX, PROK2, PRR13, PSMB8, PSMB9, PSTPIP2, PTCH1, PTEN, PTGER2, PTGES, PTGS2, PTTG1, RAC2, RALB, RASGRP1, RBBP6, RBCK1, RBMS1, REL, RELA, RELB, RELT, RERE, RET, RETN, RFTN1, RGS1, RGS10, RGS19, RGS6, RHOG, RIGI, RIN1, RIPK1, RIPK3, RIPOR2, RNASE3, RNF10, RNF114, RNF125, RNF213, RPGR, RPL28, RPS6KA5, RPS9, RRBP1, RSAD2, RTP4, S100A12, S100A6, S100A8, SAMD9, SAMD9L, SAMHD1, SAMSN1, SAT1, SATB1, SCARB2, SDC1, SDC4, SDS, SECTM1, SELL, SEMA4A, SERPINA1, SERPINB1, SERPIND1, SERPING1, SFRP1, SFTPB, SGK1, SH2D1A, SH2D1B, SH3BP5, SH3GLB1, SHISA5, SIDT2, SIGLEC1, SIT1, SLAMF1, SLC1A5, SLC2A1, SLC2A3, SLC2A4, SLC2A5, SLC30A4, SLFN5, SMO, SNX2, SNX3, SOCS1, SOCS3, SOD2, SOS1, SP100, SP110, SP140, SPI1, SPIB, SPRY4, SPTA1, SPTLC2, SRRM2, SSB, SSPN, ST3GAL5, STAP1, STAT1, STAT2, STAT4, STOML2, STX11, STXBP2, SUPT3H, SYN2, TAF15, TAF5L, TAGAP, TANK, TAP1, TAP2, TAPBP, TARBP1, TBX21, TBX3, TCN2, TENM1, TFDP2, TFF1, TFRC, TGM1, THBD, THEMIS2, THY1, TK1, TLR1, TLR3, TLR7, TMEM123, TMSB10, TNF, TNFAIP2, TNFAIP3, TNFAIP6, TNFRSF11A, TNFRSF17, TNFRSF4, TNFRSF9, TNFSF10, TNFSF13B, TNK2, TOP2A, TOR1B, TPM3, TPX2, TRA2B, TRAF1, TRD, TRG, TRIM21, TRIM22, TRIM26, TRIM34, TRIM38, TSC22D1, TSPAN15, TUBA1B, TXK, TXN, TYMS, TYROBP, UBA7, UBD, UBE2C, UBE2J1, UBE2L6, UBE2S, UBE3A, UBQLN2, UNC93B1, USP15, USP18, USP25, USPL1, UVRAG, VAMP5, VDAC1, VEGFA, VIM, VNN2, VSIG4, VSNL1, WARS1, WEE1, WIPF1, WSB1, WSB2, WT1, XAF1, XCR1, XRN1, ZBP1, ZCCHC2, ZDHHC19, ZNF107, ZNF683, ZNG1A, ZWINT, ZYX

Column: Table_3.xlsx-COVID_ICU_vs_Control_ICU-geneSymbol
Caption: AHRF and COVID-19 patients, and 650 DEGs between non-viral AHRF and COVID-19 patients ( **Supplementary Table 3**)  Click here for additional data file
Genes (326): ABCA13, ABCC2, ADAM23, ADCY3, AGTRAP, AHCYL2, AHR, AIM2, ALG13, ANKRD22, ANKRD33B, ANXA10, AP5B1, APBB3, ARID3B, ASPRV1, ATF4, ATP2B1, ATP2B2, ATP6V1E1, ATXN3, B3GNT8, BAK1, BATF, BCLAF1, BHLHA15, BIN3, BPI, BTD, BUB1, BUB1B, BUD31, C1orf122, CACNB4, CALR, CAMP, CASP7, CASS4, CASZ1, CAV1, CCDC112, CCDC191, CCDC71L, CCN3, CCNA1, CCNA2, CCNB2, CCND3, CCRL2, CD274, CD300A, CD38, CD4, CDA, CDC6, CDCA8, CDK1, CDK14, CEACAM1, CEACAM8, CENPK, CHCHD2, CHPF2, CLDN18, CLEC10A, CMTM5, COMMD4, COX20, CPNE5, CRISP3, CSF1R, CTNND1, CTSA, CTSD, DEFA4, DELE1, DEPDC1, DNAJC1, DNAJC25, E2F1, E2F7, E2F8, EDEM2, EDIL3, ELL2, EPB41L5, EPS8, ERG, ERI1, ESRRA, FAM135A, FAM204A, FAP, FBXL19, FBXO6, FCER1A, FLNC, FNDC11, FOXM1, FOXN3, FRMD3, GBP3, GBP6, GLIPR1, GOLGA4, GPD2, GPR27, GPR34, GPR84, GRAMD1C, H1-5, H2AC11, H2AC13, H2AC20, H2AC21, H2AC4, H2AC7, H2AX, H2BC10, H2BC11, H2BC12, H2BC14, H2BC15, H2BC17, H2BC18, H2BC21, H2BC4, H2BC5, H2BC6, H2BC7, H2BC8, H2BC9, H3C10, H3C12, H3C13, H3C4, H3C7, H3C8, H4C12, H4C2, H4C3, H4C4, H4C8, H4C9, HFE, HHAT, HLA-A, HLA-B, HLA-F, HMGB2, HNMT, HSPB1, IFITM3, IKBKG, ILRUN, INHBA, IRAK1, IRAK2, ITGA7, ITM2C, IWS1, JADE3, JAG1, JCHAIN, JUN, KAT6B, KAT7, KCNC3, KCNE5, KCNN3, KIAA2013, KREMEN1, LCN2, LDLR, LMAN2, LONRF3, LTAP1, LTF, MAD2L1BP, MAD2L2, MAFG, MAFK, MAP2K6, MARCHF3, MCM10, MMP24, MMP8, MPO, MR1, MS4A7, MTHFD1L, MTM1, MTMR9, MYBL2, MYCL, MZB1, NDRG2, NFKBID, NINJ1, NLRP1, NMRK1, NT5M, OGFR, OLR1, OR2B2, ORC1, OTOF, OXA1L, PCMTD2, PCOLCE2, PDCD1LG2, PDCD4, PGLYRP1, PHACTR1, PHKA1, PID1, PIK3R1, PIM3, PIP4K2C, PITPNC1, PLA2G7, PLBD2, PLD6, PLPP3, PNPLA1, POMP, POU2AF1, PPIB, PREB, PRRT4, PSME1, PTCRA, PTMS, PTPRU, PTTG1, PYCR1, QPCT, RAB5IF, RABGAP1L, RAP2C, RAVER2, REPS1, REST, RFXANK, RGS16, RNASE1, RNASE2, RNASE3, RNF208, RPGR, RPGRIP1, RRBP1, RRM2, RTN1, S100A9, SASH1, SCAND1, SCD, SDC1, SENP6, SEPHS2, SEPTIN4, SESN1, SGK1, SLC26A8, SLC2A14, SLC2A5, SLC37A1, SLC37A2, SLC38A6, SLC44A1, SLC68A1, SLIT3, SMAD2, SMURF2, SNX20, SOCS1, SOX4, SPATC1, SPATS2, SPDYC, SPRED1, SRRM1, SRSF11, STARD10, STIP1, STOML1, SYNJ2, SZRD1, TARDBP, TGFBI, TIMM10, TMCC1, TMED9, TMEM158, TMEM218, TMEM38A, TMEM87B, TMT1B, TMTC1, TNFAIP6, TOGARAM2, TOP2A, TOR3A, TP73, TRAM2, TRAPPC9, TULP2, TXNDC11, UBASH3B, UBE2S, UCHL1, UPB1, USF1, VAT1, VEGFA, VNN1, VSIG4, WNT4, WSCD1, XBP1, ZC3H12A, ZDHHC19, ZNF362, ZNF66, ZNF672

Column: Table_3.xlsx-COVID_ICU_vs_Viral_AHRF-geneSymbol
Caption: AHRF and COVID-19 patients, and 650 DEGs between non-viral AHRF and COVID-19 patients ( **Supplementary Table 3**)  Click here for additional data file
Genes (240): AACS, AASS, ABCA3, ACTB, AEBP1, AGAP1, ALPL, ANKS1A, ANXA5, AP3S1, ARG1, ARHGDIB, ARPC4, ARPC5, ARSG, ASAH1, ATP2C2, ATP6AP2, B3GAT1, BASP1, BCL7A, BEND4, BLNK, BMP1, C19orf38, C1RL, C2CD2, C6orf89, CAB39, CACNA1H, CADM1, CALM2, CASP7, CASS4, CAT, CBS, CBX3, CCDC47, CCNG2, CCNJL, CD163, CD163L1, CD177, CD38, CD44, CDC42, CDH4, CFH, CNBP, CNN2, COL4A3, COL6A2, COLGALT1, CRELD1, CSGALNACT1, CSGALNACT2, CSNK1E, CUL4B, CXCL10, CYP27A1, DDR2, DENND5B, DMD, DOCK3, DPY19L3, DSC2, DUSP5, E2F5, EBF1, ECHDC3, ECM2, EFR3B, ENAM, EVC2, EXOC6, EXT1, FAM217B, FBLN2, FCRL5, FHIP1A, FKBP4, FLOT2, FZD3, GADD45A, GALNT1, GAPT, GARNL3, GBGT1, GFPT1, GLB1L2, GOLGA7, GPAT3, GRIK4, GRINA, GSDME, GSK3A, HCK, HK2, HLA-C, HLA-DQA1, HLA-DQB1, HLA-DRB1, HLA-DRB5, HPGD, HSDL2, HSPH1, IDI1, IFNLR1, IGLL5, IRAG1, IRF4, ITM2C, JAG2, JCHAIN, KBTBD6, KCNMA1, KLF9, KLHL14, KLK1, LCP1, LDHA, LIN54, MAB21L2, MAK, MBD2, MCEMP1, MEF2A, MFSD1, MICALL1, MMP9, MSL2, MSL3, MTM1, MUTYH, MYL12B, MZB1, NEIL3, NEK6, NFKBIE, NFYC, NINJ2, NLRC4, NLRP12, NUCB1, OPLAH, OSBPL1A, P2RX5, P4HA1, PAPSS1, PCBD1, PCMTD1, PCTP, PDCD10, PDGFC, PDIA4, PDZD4, PKNOX1, PLA2G4C, PLAAT3, PLEKHA7, PLP2, PLXNA1, POU2AF1, PPM1M, PRKAR1A, RALB, RANBP9, RGS14, RGS18, RHOBTB2, RNF146, ROCK1, RTN3, RTN4, RXYLT1, S100A12, S100A8, SAMD4A, SAP18, SDC1, SDHAF3, SEMA3C, SERPINB1, SETBP1, SFRP2, SGMS2, SGSM1, SH3KBP1, SH3PXD2B, SIDT1, SLC16A6, SLC17A9, SLC25A24, SLC35G2, SLC37A1, SNX18, SORT1, SPATS2, SPG21, SPTLC3, ST6GALNAC3, ST8SIA6, STK38, SYK, TAS2R40, TEDC1, TESC, TIPE2, TMEM169, TNFRSF13B, TOB1, TOR1AIP1, TPM3, TRAM2, TRIM62, TRIM7, TSPO, TUBA1A, TUBGCP2, TUBGCP3, UAP1, UCHL1, USP28, USP40, WDR13, WDR62, WWOX, XRCC4, YWHAB, ZBTB32, ZDHHC11, ZDHHC11B, ZFP36L1, ZFP64, ZNF217, ZNF254, ZNF532, ZNF700, ZNF799, ZNF93

Column: Table_3.xlsx-COVID_ICU_vs_Non-viral_AHRF-geneSymbol
Caption: AHRF and COVID-19 patients, and 650 DEGs between non-viral AHRF and COVID-19 patients ( **Supplementary Table 3**)  Click here for additional data file
Genes (627): ABCB8, ABCC5, ABHD12B, ACP3, ACSS3, ACTB, ADAM10, ADAMTS6, ADGB, ADGRE3, AHR, AKT1S1, ALDH1L2, ALOX15, AMDHD2, ANGPT2, ANKRD36C, AP1S3, ARHGAP15, ARHGDIB, ARPC3, ARPIN, ASB8, ASPM, ATP10A, ATP5F1E, ATP6AP2, ATP6V0B, ATP6V1C1, ATP7A, ATP8A1, ATPSCKMT, AUTS2, B3GALNT2, B3GAT1, B9D2, BAG1, BAK1, BCL2L13, BCL7A, BHLHA15, BICD2, BLK, BLNK, BMP2K, BOD1L1, BRD8, BTF3, BTG3, BTN2A2, BTN3A1, BTN3A3, BUB1, BUB1B, C12orf75, C19orf38, C1RL, C7orf25, CAPZB, CASP10, CASP7, CASS4, CAT, CBS, CCDC194, CCDC47, CCNA2, CCNB1, CCNB2, CCNF, CCNJL, CCNY, CCRL2, CCSER1, CD1D, CD302, CD320, CD33, CD36, CD38, CD44, CD69, CDC25A, CDC34, CDC42, CDC6, CDC7, CDCA2, CDCA8, CDIN1, CDK1, CENPC, CEP97, CHEK1, CHP1, CHPF, CHRNA10, CISD2, CLDN15, CLDND2, CLEC4C, CLIC2, CLIC3, CLSPN, CMC2, CMTM2, CNN2, CNPPD1, COG7, COL4A4, COLGALT1, COMMD4, COTL1, CPAP, CPVL, CREB3L2, CRHR2, CRYZ, CSF1R, CTSC, CTSZ, CTTNBP2NL, CTU2, CUL1, CYFIP1, DAPK1, DBNL, DCLRE1A, DCTPP1, DDR2, DEF8, DEFA4, DENND5B, DEPDC1B, DGAT1, DHCR24, DHX40, DIPK1A, DIPK2A, DIS3L, DNAJC1, DPY19L3, DSC2, DSE, DTL, DUSP5, DUSP6, E2F5, E2F7, ECHDC1, ECM2, EDIL3, EIF1, EIF2AK3, ELOB, EMC3, ENAM, ERP27, ESCO2, EVI5, EXT1, EXT2, EZH2, F2R, FAM185A, FANCE, FANCG, FBXO10, FBXO30, FBXO39, FBXO5, FCGRT, FEN1, FLOT2, FOXM1, FRMD3, FRMD5, FUT8, FZD3, GALM, GALNT1, GAPT, GBGT1, GBP3, GBP4, GBP5, GEN1, GFI1, GFPT1, GINS1, GINS3, GIPC3, GIT2, GLDC, GLIPR1, GOLGA7, GPAT3, GPR132, GPR137B, GPR162, GPR34, GRAMD1B, GRINA, GRK3, GSDME, GSK3A, GSTCD, GZMB, H1-2, H1-3, H1-4, H1-5, H2AC11, H2AC12, H2AC4, H2AC7, H2AX, H2BC10, H2BC11, H2BC12, H2BC13, H2BC14, H2BC15, H2BC17, H2BC5, H2BC6, H2BC7, H2BC8, H2BC9, H3C1, H3C11, H3C12, H3C13, H3C4, H3C7, H3C8, H4C1, H4C2, H4C4, H4C6, H4C8, HBA1, HBA2, HBB, HCK, HELLS, HEMK1, HEPACAM2, HES4, HJURP, HK1, HK2, HLA-B, HLA-C, HLA-DMA, HMGN4, HMGXB3, HMMR, HNMT, HNRNPH2, HNRNPU, HOMER2, HPGD, HRH4, HSDL2, HSP90B1, ICAM3, IDI1, IFITM3, IFNAR1, IFNLR1, IGLL5, IL10, ILRUN, IMPA2, IMPDH1, INVS, IRAG1, IRAG2, IRF4, ISOC2, ITGB2, ITM2C, JAML, JAZF1, JCHAIN, KANSL1, KCNMA1, KCNN3, KDM3A, KIF2C, KIF4A, KLHDC7B, KLHDC8B, KLHL14, KNTC1, KPNA2, KSR1, LAP3, LAPTM4A, LAX1, LCP1, LEPROT, LETM2, LGALS3, LGR6, LIPN, LMBRD1, LRRC1, LRRC25, MASTL, MBNL3, MCEMP1, MCM10, MCM2, MCM3, MCM5, MCM6, MCM8, METTL4, METTL9, MICAL2, MICALL1, MILR1, MIXL1, MKI67, MNT, MOSPD1, MPEG1, MSL2, MXRA7, MYADM, MYBL2, MYCL, MYL12B, MYO5A, MZB1, NABP2, NARF, NCAPD3, NCAPG2, NECAB3, NEK6, NET1, NFXL1, NIBAN1, NINJ2, NLRP1, NLRP12, NME7, NME8, NQO2, NR3C1, NRG1, NRXN1, NSMCE2, NUCB1, NUF2, NUP205, NUP98, OAT, OAZ2, OLR1, ORC1, P2RX5, PAAF1, PABIR1, PAPSS1, PATL2, PCBP2, PCMTD1, PCNA, PCTP, PCYT1A, PDIA4, PDZD4, PECAM1, PFDN5, PGAP1, PGM2, PGM2L1, PHKA1, PIGC, PIK3C2A, PIK3CD, PIK3R6, PINK1, PINX1, PIP5K1B, PKNOX1, PLA2G4A, PLA2G7, PLAAT3, PLB1, PLCB2, PLEK2, PLEKHA8, PLEKHM1, PLK1, PLK4, PLP2, PLXNB2, PNPLA2, PNRC1, POU2AF1, PPM1D, PPM1F, PPM1M, PPP1CB, PPP2R1B, PPP3CA, PPP3CB, PPP3R1, PRCP, PRKACA, PRKAR1A, PRSS33, PSAT1, PSMB7, PSMF1, PTAFR, PTGDS, PTTG1, PVR, PYCARD, PYCR1, PYGL, R3HDM4, RAB10, RAB11FIP4, RAB35, RAD23A, RAD51, RAD54L, RAP2B, RAPGEF5, RASGRP3, RCBTB2, RFC3, RFC5, RHOA, RIMS3, RIOK3, RMC1, RNF103, RNF111, RNF14, RNF146, RNF44, RRAGA, RRM2, RTN1, RTN3, RTN4, S100A12, S100A8, SAMD4A, SASH1, SASS6, SCAP, SCFD2, SDC1, SEC11C, SEMA3C, SEMA4F, SENP6, SEPTIN4, SERPINF1, SERPING1, SF1, SGMS2, SGTB, SH3BGRL, SHCBP1, SHTN1, SIDT1, SIGLEC9, SIRPA, SIRPB1, SLA2, SLAMF7, SLC12A9, SLC15A3, SLC17A9, SLC1A4, SLC25A37, SLC29A1, SLC2A5, SLC37A1, SLC39A14, SLC41A1, SLC44A1, SLC46A3, SLC7A8, SLC8A1, SLC8B1, SLFN13, SLTM, SMAD2, SMC2, SMPD3, SMTNL1, SNX18, SNX3, SOCS1, SP140, SPAG5, SPATS2, SPDYC, SPG21, SPNS3, SPON2, SPP1, SPRED1, ST8SIA6, STK10, STK38, STMN1, STOML1, SUPV3L1, SUSD3, SYK, SYNJ2, SYNPO2, TACC3, TALDO1, TAS2R40, TAX1BP1, TBL1XR1, TEPSIN, TESC, TGFBI, TGFBR2, TGOLN2, TIMELESS, TIMM10, TIPE2, TK1, TKTL1, TLR6, TMCC1, TMEM106C, TMEM182, TMEM184B, TMEM63A, TMPPE, TNFRSF10C, TNFRSF13B, TNFRSF17, TNFRSF8, TNFRSF9, TOGARAM2, TOP2A, TOP3A, TOP6BL, TPM3, TPPP, TRAF4, TRAM2, TRIB3, TRIM36, TRIM62, TRIM9, TRIP13, TSLIG3A, TSPAN3, TSPO, TTK, TTLL3, TUBA1A, TUBGCP2, TXNDC11, TXNDC5, TYMS, TYROBP, UAP1, UBAP1L, UBB, UBE2H, UBE2S, UBE2T, UBL5, UBQLNL, UBXN11, UCHL1, USP28, USP7, UVRAG, UVSSA, VANGL1, VENTX, VGLL4, WAPL, WASF2, WDFY1, WDR25, WDR62, WDR76, WEE1, WWOX, XBP1, XKR6, XRCC4, XRN2, YPEL4, YWHAB, YY1AP1, ZBTB18, ZBTB32, ZBTB38, ZCCHC2, ZDHHC14, ZDHHC15, ZDHHC21, ZDHHC7, ZFP36L1, ZFTRAF1, ZNF217, ZNF254, ZNF365, ZNF433, ZNF486, ZNF552, ZNF565, ZNF66, ZNF776, ZWINT
